Gene lists read by software from the paper's tables and supplementary files (Rummagene). Names were converted to human gene symbols, whatever the organism studied; row order is not kept.

Genes (20): AURKB, DDIAS, TTK, AURKA, CDCA2, PBK, ZNF492, HHLA2, IL10, CDK1, CDCA8, RRM2, DLGAP5, KIF23, NUSAP1, RUMY4, SPIC, SACK1D, NUF2, SHCBP1
Column: Table_2.docx-0-IL-10_top_20_DEG_1
Caption: Breg biomarkers, we took a closer look at DEG with top statistical significances ( **Supplementary Table 2**)  Click here for additional data file

Genes (20): HAVCR2, COL3A1, ADGRL2, COL1A2, CALD1, CCDC80, SH2D1A, GZMA, CD226, CRTAM, GNLY, ANTXR1, KLRD1, ANXA1, FASLG, SPARC, KLRC1, NCAM1, SH2D1B, IL1RN
Column: Table_2.docx-0-IL-10-_top_20_DEG_1
Caption: Breg biomarkers, we took a closer look at DEG with top statistical significances ( **Supplementary Table 2**)  Click here for additional data file

Genes (24): CD69, CD1C, THBS1, FASLG, LY9, SPARC, COL1A2, ANXA1, ITGA1, IL1RN, TIGIT, FN1, LGALS1, CD226, CRTAM, KLRD1, ITGA5, GZMB, CXCR4, IL10, KLRC1, HAVCR2, GNLY, TGFBI
Column: Table_3.docx-0-Gene
Caption: Thermal Cycler. Analysis of gene expression was performed using the primer sequences indicated in **Supplementary Table 3**  Click here for additional data file

Paper: PMC9515545
